Gene lists read by software from the paper's tables and supplementary files (Rummagene). Names were converted to human gene symbols, whatever the organism studied; row order is not kept.

Genes (19): BAX CASP3 CASP7 CHST5 DEFA5 DEFA6 DEFB1 DMBT1 LCN2 MMP9 MUC2 REG3A RETNLB SLC16A1 TFF1 TFF3 TIMP1 TLR2 TLR4
Column: ceg-11-029.nxml--Gene_symbol
Caption: mucosal biopsies and isolated IECs in healthy and inflamed UC tissue are presented in **Table 3**  ΔCp and relative fold change in gene expression for mucosal biopsy and isolated IECsMucosal biopsy (ulcerative colitis)BAXCASP3CASP7FasLSLC16A1DEFA5DEFA6DEFB1DMBT1LCN2MMP9REG3ARETNLBTIMP1TFF1TFF3CHST5MUC2TLR2TLR4

Paper: PMC5769583
